Paper: PMC11986138
Source: Rummagene, which extracts columns of genes from supplementary tables. Genes are given as human symbols even where the study used another organism, and not in the table's order.

Column: 41598_2025_96884_MOESM1_ESM.xlsx-Table_S2-Table_S2_The_upregulated_and_downregulated_genes_in_aged_LRRK2_G2019S_mutant_NSC
Genes (45): ABCA13 ADGRG6 ADGRL3 ADGRV1 AIFM3 AK4 AMOT ANKRD6 ANXA1 AP1S2 CDH6 CNTN6 DCT EPHB1 ETS1 FABP7 FLI1 FRZB GFRA1 GNG11 GPR50 GRIN2A IL13RA2 LTBP1 MCTP1 MFAP5 NID2 NKX2-1 NOS2 NT5E PEG10 PROS1 RORA SLC12A8 SLC9A3 SLFN11 SPOCK3 SPP1 SYTL4 SYTL5 THBS1 TMEM200B USH2A ZNF415 ZNF667

Column: 41598_2025_96884_MOESM1_ESM.xlsx-Table_S2-Unnamed_4
Genes (22): CRTC1 DSP EN1 EPHX2 FGF8 FRMD4A GARNL3 INPP4B NRXN3 ONECUT2 PCDHGC3 POTEF PTPRN2 RAB11FIP4 SIK1 SLC22A23 SMPD4 SP8 ST8SIA3 TENM1 VASH2 ZNF574
